Paper: PMC9938889
Gene lists read by software from the paper's tables and supplementary files (Rummagene). Names were converted to human gene symbols, whatever the organism studied; row order is not kept.

Column: 41598_2023_Article_29867.nxml--ICD-10_code; 41598_2023_Article_29867.nxml--ICD-10_diagnosis
Caption: a total number of 138,232 coxarthrosis cases was registered in Germany. In comparison to 119,5**4**  Distribution of psychological comorbidities according to the Chapter F of the ICD-10 in 2019F0F1F2F3F4F5F6F7F8F9
Genes (7): ATP5PF F2 F3 F5 F7 F8 F9
